Paper: PMC10729375
Gene lists read by software from the paper's tables and supplementary files (Rummagene). Names were converted to human gene symbols, whatever the organism studied; row order is not kept.

Column: 13287_2023_Article_3612.nxml--Gene
Caption: Table **4**  Examined variant loci in donor genetic backgroundENSG00000143437ENSG00000185499ENSG00000111642ENSG00000126778ENSG00000260305ENSG00000141510ENSG00000171094ENSG00000144554ENSG00000018408ENSG00000145819ENSG00000206503ENSG00000112576ENSG00000131023ENSG00000105976ENSG00000055609ENSG00000235106ENSG00000215301
Genes (16): ALK ARHGAP26 ARNT BRD3OS CCND3 CHD4 DDX3X FANCD2 HLA-A KMT2C LATS1 MET MUC1 SIX1 TP53 WWTR1
